Paper: PMC11841416
Gene lists read by software from the paper's tables and supplementary files (Rummagene). Names were converted to human gene symbols, whatever the organism studied; row order is not kept.

Column: fmed-12-1514349.nxml-Table_1-Molecular_biology_of_Ehlers-Danlos_syndromes
Genes (12): AEBP1, ZNF469, LZTS1, CHST14, B4GALT7, C1R, CISH, DSE, B3GALT6, COL5A2, PRDM5, SLC39A13
